Gene lists read by software from the paper's tables and supplementary files (Rummagene). Names were converted to human gene symbols, whatever the organism studied; row order is not kept.

Genes (396): MBP, CCL3, CCR2, ZC3H12A, PLA2G2D, GNB4, FOXO3, CACNG3, PIK3CG, PTK2, RASGRP2, MIF, CCR9, RIPOR1, PIK3R4, CCL22, IL6R, FOXC1, PLCB1, GNB2, ADCY2, LOX, MAVS, GRK5, CX3CR1, MAPK13, CACNA1E, RHOD, STAT5B, IL17F, CACNG4, CHIA, ARRB2, ADCY5, DIRAS3, CXCL6, DEFB124, STAT6, CACNA1A, PRKD3, ROBO1, CXCL16, ACKR1, RAP1A, AKT2, GRB2, JAK3, PPBP, CCL26, ADCY6, GNG4, CCL3L3, ACKR4, PRKX, PF4, SHC3, CXCR4, PLA2G2A, GRK3, XCR1, HMOX1, GRK4, PRKCI, CD4, STK39, GNAI3, GSK3B, SELENOK, MAPK11, SIGIRR, CCL25, MCOLN2, CCR10, RHOH, LYN, OAS1, CCL19, CD74, LBP, PLA2G4C, RHOC, VAV1, ARRB1, MAPK10, CXCR1, PTK2B, KRAS, CACNG7, PRKCB, SLC12A2, ITK, PRKD1, CXCR6, GNG10, CACNA1H, FGR, HIF1A, CHUK, ADCY7, NRAS, ELANE, SLC37A4, PLA2G10, CX3CL1, CACNG8, MAPK3, LRCH1, GNG12, FFAR3, CCL1, AGER, GNG11, JAK2, AKT1, MUL1, MAPK14, CCR3, IKBKG, CSF1R, CACNB4, IL6, EPHA2, PRKCD, CXCL14, RAC2, CXCR5, PXN, TREM2, CACNA1C, CSF2, LGALS9, CACNA1G, IL18R1, ACKR3, GNA14, WAS, GNAI2, MAPK9, TICAM1, ADCYAP1, PADI2, SNAI2, PLA2G3, RIPK2, PLA2G5, APOB, IL12B, SLIT2, KLF4, CACNB1, SHC1, ADCY8, CCL14, PRKACB, OXSR1, GNG5, CXCL13, TNF, ADORA2B, IFNG, PLCB2, EGR1, TNFSF4, LPL, CCL23, PLA2G1B, CARD9, CCR8, PLA2G6, CD24, VAV2, CCL4L1, CCL13, MAPK6, NFKBIA, IL12RB1, BCAR1, CACNA1B, MAP2K1, MYD88, ADCY9, CMKLR1, ROCK1, PIK3CA, DUSP1, WNK1, CXCL10, PLA2G2F, ARG2, CDC42, ALOX15B, CXCR2, GNG8, PREX1, GRK7, RRAS, CACNG5, ROCK2, IKBKB, SRF, FOS, NFKB1, PRKACG, PLA2G7, GNA11, CCR4, MRAS, PIK3CB, TBK1, SHC2, RAP1B, TLR4, HMGB1, ELMO1, STING1, PLCG2, VAV3, IL10, SH2B3, MAPK7, ADCY3, PIK3CD, CRK, DOCK2, GNA15, CCR1, OAS3, TSLP, PARD3, GNAS, TIAM1, XCL1, PF4V1, CXCL17, CACNA2D2, CCL21, PIK3R1, PLCB4, CACNG6, PRKCH, CXCL3, FOXP1, CACNB2, GNGT2, CCR7, GPR17, PLCB3, EIF2AK2, CCL20, HCK, TFF2, TLR3, RIPOR2, PRKCZ, CACNA2D4, CCL18, CXCL2, IL17A, CXCL1, STAT1, GNB1, TIRAP, BRAF, CACNA1D, CCL15, CXCL8, RND2, PAK1, EDN1, SLIT3, WNT5A, CCRL2, AKT3, PIK3R3, TRIM32, IL33, XCL2, PRKCA, NCF1, IL4R, CXCL11, RELA, PIK3R5, PLA2G12B, HRH4, MAPK8, CCR6, CCL4L2, SHC4, SIRPA, GNG2, CCL5, PRKCQ, CSK, CCL17, CACNA2D3, CXCL5, PLA2G2E, STAT2, CCL8, AIF1, ADCY1, NPTN, ACKR2, NFKBIB, RHOA, SOS1, CCL4, TLR9, ZFPM1, ADAM17, STAT5A, PLA2G4A, GNA13, CACNA2D1, CXCR3, CACNA1S, CACNG1, HAVCR2, TLR7, CACNA1F, GPR35, IL1B, TRPV4, TLR2, SOS2, RAF1, TIAM2, RHOG, WASL, CACNG2, CACNA1I, AIRE, CCL27, IL17RA, IL4, GNA12, RND3, RRAS2, GNB5, FPR2, GNGT1, IL33R, CXCL12, CCL16, IL12RB2, CCL2, MAP2K5, PLA2G12A, GPR75, PRKCG, LILRB4, PIK3R2, TREM1, IL12A, GRK6, CCR5, STAT3, C5, IL7, ELK1, PRKCE, CXCL9, HRAS, PDPK1, MAPK4, GNG7, MAPK1, GRK2, IL2, DOCK8, CRKL, F2RL1, GNG13, GNB3, RNF113A, PYCARD, FFAR2, CCL24, GNG3, APP, DDX3X, JUN, ADCY4, CACNB3, CCL11, CCL3L1, CCL28, RHOB, GNAI1, CCL7, GRK1, MAPK12, RAC1, IL18, PLCG1
Column: Data_Sheet_1.csv--Gene_Symbol

Genes (70): ELANE, GSDMD, NLRP3, SERPINB1, CHIT1, TNF, MDK, CYBB, HABP2, IRF5, FAS, ITGA2B, TRAF3IP2, CDC42, ORM1, F12, S100A8, PIK3CD, CAMP, CXCR2, IL17A, ITGB2, PADI4, DDIT4, PFKL, ERN1, ADA2, F3, PIK3CG, AKT1, LRG1, TNFSF10, VWF, C5AR1, SERPINA1, FN1, FCGR2A, PTK2B, KCNN3, S100A11, PRTN3, PTEN, MPO, CLEC5A, SLC44A2, P2RY14, IL33, MMP2, IL1B, RIPK1, TLR8, MIF, HMGB1, TLR7, C5, TLR2, PLAUR, PROC, HIF1A, MAP3K7, PTPN22, SELL, IL6, PADI2, CXCL8, IL9, FCGR3A, SYK, CGAS, S100A9
Column: Data_Sheet_2.csv--Gene_Symbol

Genes (21): PPBP, CXCR1, APOA5, CXCL8, CXCL3, ANGPTL4, LIPC, GPIHBP1, GRK2, CXCL2, CXCL6, GNAI2, APOC2, PNLIP, CXCL1, LIPG, NTSR2, VASP, LPL, SORT1, CXCL5
Column: Data_Sheet_3.pdf-0-CXCR2

Paper: PMC12230068
